Paper: PMC5445414
Gene lists read by software from the paper's tables and supplementary files (Rummagene). Names were converted to human gene symbols, whatever the organism studied; row order is not kept.

Column: 12864_2017_3796_MOESM1_ESM.xlsx-Sheet1-promoter
Caption: Four lists of official gene IDs (all IDs or promoter only with ≥5× or ≥**1**)  Hyper-methylated genes in 5-month cultures. Table S1. Hyper-methylated promoter regions. Table S2. Hyper-methylated exon regions. Table S3. Hyper-methylated intron regions. (XLSX 209 kb)
Genes (434): ABCG2 ACOT11 ACOX2 ADAMTS10 ADAMTS18 ADAMTS3 ADAMTS5 ADM2 ADORA2B AFF2 AFG1L AHSG AJAP1 AK7 AKIRIN2 ALX3 ALX4 AMIGO1 ANGPT2 ANKRD33B ANPEP APLN ARHGDIG ARHGEF39 ASPG ASPSCR1 ATF6B ATG2A ATP5ME ATP6V0D2 AUH B3GAT2 BARX2 BATF3 BCAN BCL2 BFAR BHLHE40 BID BMP5 BTN1A1 C1QL1 C5AR2 C8G CACNA1E CACNA1G CACNG1 CAMK2A CBS CBX8 CCDC85C CD5 CD79A CD81 CDC42EP3 CDCA7 CDH15 CDK3 CDK5R1 CELF4 CFAP100 CHCHD6 CHMP4C CHP2 CIRBP CLDN7 CLEC3B CLMP CLSTN2 CLTC CMTM4 CNMD CNTFR CNTNAP1 CNTNAP4 COL2A1 COL8A1 COMMD5 COQ8A COX7B2 COXFA4L2 CPE CPLX4 CPNE5 CPNE6 CPT1A CRMP1 CRYBB3 CYP24A1 CYP26A1 CYP27A1 DCAF11 DDC DDT DES DIP2C DMRTA2 DOCK11 DOCK9 DPYSL5 DSCC1 DTX1 DUSP2 ECHS1 ECM1 EEF2K EHD2 EIF1AX ELL3 EMX1 ENG ENPEP ENTPD2 EPCAM ERRFI1 ESAM EVI5L EVPL EVX1 F2RL1 FAM163B FAM3A FAM50A FASTK FBXL16 FBXL22 FBXO39 FES FGD1 FGF16 FGF6 FHL2 FKRP FMR1 FOXC2 FOXJ1 FOXL2 FOXN1 FZD10 GAA GABRA5 GABRQ GABRR2 GATA3 GATM GBGT1 GDA GDNF GET1 GIPC3 GLS2 GNA14 GNG8 GNL3L GNMT GPAA1 GPR158 GRB14 GRIK2 GSC GSTO1 GUCA2B H2AC25 HDAC7 HEBP2 HES2 HHATL HIC2 HLX HNF4A HOOK1 HOXA9 HOXB3 HOXB9 HOXC4 HOXD10 HR HSF4 HTATIP2 HTATSF1 HTRA1 HTRA4 IFFO1 IFITM3 IFT27 INS IRX3 IRX6 KCNC4 KCNE5 KCNK12 KDM5C KIAA2012 KLC3 KLF13 KLHDC8B KLHDC9 KRT14 KRT18 KRT7 KRT85 KTN1 LANCL3 LAS1L LBX1 LBX2 LEF1 LGALS3 LGALSL LHX3 LIF LIMD2 LTBP3 LTBR LVRN LXN LYPD1 MAB21L1 MACF1 MAP3K14 MAP3K6 MAPK1 MARCHF2 MARVELD3 MCAM MCM7 MECP2 MED12L MEDAG MEST METRNL METTL21A METTL21C MGARP MIF4GD MKX MMP15 MSC MSX1 MTA2 MUSTN1 MYF6 MYO1C NAA40 NAALADL1 NAPRT NATD1 NFATC1 NID1 NKPD1 NKX2-2 NPEPL1 NPTX1 NRG3 NRK OPRK1 ORM1 OTP OTX1 OVGP1 PADI4 PAX6 PDCD6 PDK3 PDZRN4 PEMT PGK1 PHACTR1 PHKG1 PIK3R1 PITPNM2 PITX1 PLAAT5 PLCL2 PNMA2 PORCN PPIL2 PPOX PPP1R3F PRDM13 PRR3 PTAR1 PTBP1 PTGER3 PTH2 PTPN2 PTPN5 PTPRU PVALB PYGM PYY RAB1A RAB33A RALA RALGDS RAMAC RANBP1 RANBP3 RASGRP1 RASL10A RASSF3 RASSF7 RBBP7 RBM24 RETN RIOX2 RIPK4 RPL10 RPL36 RPS13 RSPH14 S100A2 SAMM50 SATB2 SAYSD1 SCAI SCD5 SCML2 SEC14L4 SEC22C SEH1L SELENON SEPTIN6 SERP2 SERPINB2 SGK2 SHISA2 SIM1 SIX2 SIX3 SLC17A9 SLC20A2 SLC22A15 SLC22A7 SLC25A16 SLC27A5 SLC35C1 SLC46A2 SLC4A2 SLC52A3 SLC5A1 SLC5A10 SMPX SNAI3 SNCB SNX33 SOD2 SOX30 SPAG4 SQLE ST8SIA1 STAC STAG2 STAMBPL1 STAT3 STAT4 STC2 STK24 STK33 STXBP5 SURF4 SYN1 SYNDIG1L SYNGR3 TACO1 TADA2B TANGO2 TARBP2 TBR1 TCF21 TCF7 TCIRG1 TDRKH TESMIN TEX26 TFAP2C TFDP1 THUMPD1 TLE5 TLX1 TLX2 TM6SF1 TMEM128 TMEM165 TMEM187 TMEM190 TMEM25 TMEM47 TNFRSF13C TNFRSF25 TNFSF13 TNNI2 TNS1 TOP3A TPD52L2 TPM1 TPPP TRAM1 TREX1 TSC22D3 TSSC4 UBE2E3 UBL4A UCHL1 UCN3 UNCX UXT VAC14 VAX2 VIPR1 VPS37B WDFY4 WDR13 WDR44 WFDC2 WNT2B YDJC YPEL3 ZBTB33 ZC3H12A ZFP36L2 ZFYVE21 ZIC2 ZIC3 ZNF182 ZNF502 ZNF575 ZNF622 ZNF674 ZNF688 ZNF75A ZNF787 ZNHIT2 ZSCAN30

Column: 12864_2017_3796_MOESM1_ESM.xlsx-Sheet2-exon
Genes (462): ABHD17A ACACB ACOT11 ADAMTS5 ADCY4 ADM2 ADORA2B AHDC1 AHSG AK7 ALOX5 ALPK2 ALPL AMBRA1 AMT ANKRD33B ANKRD35 AP2A2 ARHGAP45 ARHGEF2 ARHGEF39 ASCL2 ASIC1 ASPG ASPHD1 ASS1 ATG14 ATG9A ATP2B2 ATP6V0D1 BAG6 BAIAP2L2 BCAN BCL2 BICDL2 BICRAL BLTP2 BMP5 BPIFB2 BTBD17 BTN1A1 CA6 CACNA1E CACNG1 CACNG6 CAPN5 CAVIN3 CCDC116 CCKBR CCND1 CCR10 CCR6 CD5L CDC25A CDC42EP3 CDH15 CDK5R1 CEP295NL CEP41 CFAP184 CFAP73 CFL1 CHCHD6 CHP2 CHST3 CIAO2B CILP2 CIRBP CLDN3 CLIP2 CLPB CLSTN3 CNGB1 CNNM1 COL1A1 COLGALT1 COQ8A CORO7 CPE CTF1 CTNS CTU1 CXXC5 CYB561 CYP11B1 CYTIP DAPK3 DCAF7 DDC DDT DEF8 DENND2B DES DGCR8 DHCR24 DHX37 DIO3 DIRAS3 DNAAF1 DNAJC11 DNMT3A DOK3 DRAXIN DRC7 DTX1 DUSP2 E4F1 ECI2 ECM1 EEF2K EFHD2 EFTUD2 EHD1 EHD2 ELK1 ELOA EML3 ENPEP EPHA10 ERF ESAM EXOC3L4 FAM110D FAM163B FAM167A FAM3A FBXL22 FBXL8 FBXW5 FCSK FES FGF16 FGF5 FGF8 FKBPL FMR1 FOSL2 FOXJ1 FOXO3 FOXP2 FZD1 FZD10 GALNT16 GASK1B GDA GDNF GIPC1 GNG8 GNL1 GNL3L GNMT GPR158 GPR179 GPR61 GPT GRID2IP GRM2 GSC GSTO1 HAGH HAPLN2 HEBP2 HES2 HKDC1 HNF1A HNF1B HOXA10 HOXA3 HOXC4 HSD11B1L HSPA2 HTATIP2 HTRA4 HUWE1 IFI6 IFITM3 IFT27 IFT38 IGF2BP2 IGSF9 IKZF1 IL6R ILDR2 ISL2 ITGA7 ITGB4 ITGB5 ITPKA IZUMO4 KBTBD4 KCNE5 KCNH6 KCNMA1 KLC1 KLF10 KLF13 KLF4 KLHDC9 KLHL29 KLK7 KMT5A KPTN KRT14 KRT18 KRT28 KRT7 KRT73 KRT82 KRT85 L1CAM L3HYPDH LANCL3 LBX1 LDLRAP1 LGALS9 LHFPL6 LHX2 LMO2 LONP1 LPAR5 LRRC24 LRRC47 LRRC71 LRRFIP2 LRRN4CL LSP1 LTBP3 LVRN LXN LYL1 LYST MAB21L1 MAML2 MAMSTR MAP4 MAP4K1 MATN4 MCC MED13L METAP1D METTL21A METTL21C MGARP MGRN1 MID1IP1 MMP23B MMP9 MRC2 MRPL18 MSI1 MYF6 MYO1F MYO6 MYOM1 MZF1 NAALADL1 NAPRT NCAN NEK8 NELFA NOL3 NOS3 NOVA2 NPAS2 NR2F1 NRG3 NRXN2 NTF3 NUDT3 NUMA1 OBSCN OLFML3 OPLAH OVGP1 P2RX2 PACSIN1 PAEP PAK4 PARD6B PAX9 PDCD1 PDE11A PEMT PEX11G PFKP PITPNM2 PITX3 PKM PLAAT5 PLEKHH3 PNPLA1 PNPLA6 POLDIP2 PORCN PPP1R13L PPP1R15A PPP1R3F PRDM1 PREX2 PRMT8 PROCA1 PROX1 PRRC2A PRRT1 PSMB8 PTCRA PTGER3 PTGES PTK2 PYY RAB11FIP5 RAB33A RABEP2 RALA RANBP2 RAPGEF3 RASAL3 RASD2 RASGEF1A RASGRP1 RASL10A RASSF3 RBFOX3 RBM20 RBM27 RCC1L RGS19 RHOBTB2 RPL10 RPRD1B RPS13 RRP12 RSAD1 RSU1 RUNDC3A RYR1 SAMD14 SATB2 SCARA5 SCML2 SCYL1 SDHA SDR16C5 SELENOM SELPLG SEMA3B SEMA4C SEPHS1 SEPTIN3 SERPINH1 SGK2 SHISA2 SHMT2 SIX3 SLAMF8 SLC20A2 SLC27A5 SLC29A1 SLC39A4 SLC46A2 SLC5A1 SLC5A9 SLC7A4 SLC9A3 SNAI1 SNX18 SNX19 SNX33 SOBP SOX30 SP9 SPAG4 SPSB4 SREBF2 SRGN STEAP3 STK24 STMN4 STXBP1 SYN1 SYNDIG1L SYNE2 SYNRG SYT3 SYT5 TARBP2 TBC1D10B TBR1 TBX20 TCF21 TENT5B TFIP11 THBS2 TLCD1 TLR9 TLX2 TM7SF2 TMC2 TMCC3 TMEM102 TMEM132A TMEM150B TMEM190 TMEM198 TMEM47 TMEM63B TMUB1 TNS1 TOP3B TRAM1 TREX1 TRIM28 TRIM56 TSC22D3 TSPYL1 TST TTC22 TTC23 TUBB1 TYK2 UBA7 UBL4A UBXN1 UCHL1 USP21 UXT VAMP2 VAX1 VIPR1 VIPR2 VSTM2A VWA1 WASF2 WDFY4 WDR44 WDR86 WNT1 WNT5B WNT6 WNT7A WSCD1 XRCC3 YDJC YPEL3 ZBTB16 ZBTB33 ZFHX4 ZFP36 ZIC3 ZNF182 ZNF296 ZNF335 ZNF383 ZNF575 ZNF622 ZNF703 ZNF750 ZNF771 ZNF787 ZNHIT2 ZP2 ZSCAN30

Column: 12864_2017_3796_MOESM1_ESM.xlsx-Sheet3-intron
Genes (929): AARS2 ABCB9 ABCC6 ABHD17C ABLIM3 ABO ABR ACACB ACAD9 ACKR3 ACOX2 ACSL1 ACSL5 ACSL6 ACVR2B ADAMTS14 ADAMTS3 ADAMTSL2 ADARB2 ADCK1 ADCY1 ADCY4 ADCY5 ADCY9 ADCYAP1R1 ADD1 ADGB ADGRA1 ADGRB1 ADGRG5 ADORA1 ADPRHL1 AEBP1 AFAP1L2 AFF1 AFF2 AFG1L AGFG2 AGO2 AGPAT2 AIG1 AJAP1 AK1 AK7 AK8 AKAP6 AKT1 AKT2 ALX3 AMIGO1 AMPD2 ANGPT4 ANKRD6 ANKRD9 ANKS1B ANO1 ANPEP ANXA4 ANXA8L1 AP3B1 AP3M2 AP4M1 APOBEC3A ARFGEF1 ARHGAP1 ARHGAP10 ARHGAP20 ARHGAP27 ARHGAP35 ARHGAP39 ARHGAP4 ARHGEF10L ARHGEF16 ARHGEF19 ARHGEF6 ARID3A ARID3B ARL15 ASB1 ASB4 ASIC1 ASPG ASPSCR1 ASS1 ATG13 ATG7 ATP2B2 ATP6V1C2 ATP8A2 AUH B3GAT2 B4GALT6 BABAM2 BACE2 BAG3 BAG4 BAIAP2 BANP BBX BCAN BCAR1 BCAS1 BCKDHA BCKDHB BCL11A BCL2 BCL3 BEGAIN BFAR BFSP1 BID BIN1 BIVM BMP8A BTN1A1 C1QTNF7 C6 C8B CA10 CA5A CACNA1B CACNA1D CACNA1G CACNB4 CADM1 CADM3 CADPS2 CAMK2B CAPN2 CAPZB CARD11 CARD14 CASK CAST CBLC CCDC80 CCDC85A CCDC85C CCDC88C CCL25 CCND1 CD300A CD5 CD79A CDC42EP2 CDIP1 CDPF1 CDYL2 CELF2 CELF4 CELF6 CFAP100 CFAP144 CHAF1B CHCHD6 CHID1 CHL1 CHMP4C CHORDC1 CHST11 CHST13 CIDEA CLASRP CLDN7 CLYBL CMTM2 CNGA2 CNIH4 CNMD CNTFR COG7 COL11A2 COL13A1 COL17A1 COL18A1 COL1A2 COL27A1 COLEC11 COLGALT1 COLQ COMMD5 COPE CORO6 CORO7 COXFA4L2 CPLX1 CPLX4 CPPED1 CPQ CPSF4 CPXM2 CREB3L1 CREBBP CRHR1 CRIM1 CRISPLD2 CRTAC1 CRTC1 CRYBB3 CRYGC CSGALNACT1 CSPG5 CSRP1 CSRP3 CTNNA1 CTNNA2 CTNNA3 CTNND1 CTR9 CTTN CUBN CUEDC1 CUX2 CYFIP2 CYP24A1 CYP27A1 CYP27B1 CYRIA CYTH4 D2HGDH DAB2IP DAP DBH DCAKD DCTN1 DDAH2 DDC DEPTOR DEXI DGCR6L DGKD DIP2C DLEC1 DLG5 DLGAP3 DLX4 DMRT2 DNAH3 DNAJB2 DNMT3A DNMT3B DOCK11 DOCK9 DOK4 DOK5 DPCD DPEP1 DPP6 DRD2 DRD3 DSCC1 DSTN DUSP10 DUSP7 DYM DYNC1I1 EBF1 ECHDC3 EDN3 EEFSEC EEIG1 EFCC1 EFHB EFHD1 EHD1 EHD4 EHMT1 EIF1AX ELAPOR2 ELL ELL3 ELN ELOVL4 EMX2 ENG ENKD1 ENPP3 ENTPD1 ENTPD2 EOMES EPAS1 EPB41L4A EPCAM EPHA2 EPHB1 EPHB2 EPN2 ERBB3 ERCC2 ERGIC1 ESAM ESPNL EVA1C EVL EVX1 EXOC1 EXOC3 F2RL1 FA2H FAM110A FAM131A FAM167A FAM50A FARS2 FAT3 FBLIM1 FBN2 FBXL20 FBXO2 FBXO39 FEZ1 FFAR3 FGD1 FGD2 FGF12 FGF2 FGFR1 FHL2 FHOD3 FIG4 FLNB FNBP1 FOCAD FOXN3 FOXN4 FOXP1 FRMD5 FUBP3 FYN G6PD GAB1 GALNT2 GAS2L1 GATA3 GATAD2A GATD1 GBGT1 GET1 GFM1 GFRA1 GFRA3 GLDC GMDS GNA12 GNAO1 GNAS GNG7 GPAA1 GPC4 GPM6A GPN2 GPR139 GPRC5C GRAMD1B GRB14 GRHPR GRIA1 GRID2IP GRIK2 GRIK3 GRIK4 GRK5 GRTP1 GSDME GTF3C1 GTPBP10 GTSE1 GUCA2A GUK1 GYS2 HAGH HAPLN1 HDAC7 HDHD5 HEYL HHATL HLF HM13 HMG20B HNF4A HOMER1 HOXA10 HOXA9 HOXD4 HPS4 HR HS1BP3 HS3ST1 HS3ST3B1 IFNAR1 IFT122 IFT38 IGF1R IGF2 IGF2BP3 IGF2R IGLL1 IGSF3 IKZF1 IMPA2 INKA2 INPP5D INTS1 IQCC IQSEC1 ISOC2 ITGB2 ITGBL1 ITIH5 ITPR1 IYD JAKMIP1 JDP2 JPH3 KANK2 KBTBD12 KCNA6 KCNC1 KCNC4 KCND3 KCNH2 KCNH3 KCNIP1 KCNIP3 KCNK17 KCNK5 KCNQ1 KCTD1 KCTD17 KDELR2 KIAA1191 KIF17 KIF5C KIRREL3 KIZ KLC1 KLC2 KLF4 KLHDC8B KLHL31 KLHL42 KMT5A KRT85 KRTCAP2 KSR2 KTN1 LAMB2 LAMP5 LCP1 LCP2 LDB2 LDLRAP1 LEF1 LGALS3 LGALS9 LHFPL1 LHFPL3 LHPP LHX2 LHX4 LIMCH1 LIMD1 LIMK2 LIMS1 LMBR1 LMO1 LMX1A LPCAT3 LPL LPP LPXN LRGUK LRRC47 LRRC8A LRRFIP1 LSAMP LSM6 LSP1 LTBP1 LTBP3 LUC7L3 LY86 LYRM4 LYVE1 MACF1 MACROD2 MAD1L1 MANBAL MAP1B MAP2K6 MAP3K9 MAPK1 MAPRE2 MAPT MARCHF11 MARCHF4 MARCHF8 MARK2 MASP2 MATN2 MBP MCM7 MED15 MEIS1 MEIS2 MET METAP1 MGARP MGLL MGRN1 MLC1 MLXIP MMP16 MOB2 MPL MPP7 MPRIP MRC2 MROH1 MRPS11 MRPS28 MRPS6 MSI2 MSN MSRA MTCH1 MTMR7 MTRR MXD4 MYBPC3 MYCBP2 MYH3 MYMK MYO1C MYO9B NCAM1 NDRG1 NDRG4 NDUFA12 NECAB3 NECTIN1 NELFA NFATC1 NFIC NFKB1 NFYC NHLH2 NHS NINJ2 NKD1 NKX2-1 NKX3-2 NKX6-1 NLGN2 NMNAT2 NOL10 NOS2 NOX3 NPAS1 NR1I2 NR2E1 NR2F1 NR5A1 NR5A2 NRDC NRG3 NRGN NRN1 NRXN3 NSG1 NSG2 NTAN1 NTN1 NTRK3 NTSR1 NUP210 NUP62 NXPH1 OBSL1 OGDHL OLFM1 OLFM3 OMD OPCML OPRK1 OSER1 OTP OTUB2 OXNAD1 P4HB P4HTM PACS1 PADI1 PADI2 PAK4 PARM1 PAX3 PAX6 PBX3 PC PCBP3 PCCA PCDHA13 PCGF3 PCOLCE PDE2A PDE5A PDK3 PDPR PEBP4 PFN4 PGR PGS1 PHACTR1 PHKG1 PHYHIP PIK3R1 PIK3R2 PITPNB PKM PLA2G7 PLAC9 PLAGL1 PLEKHA2 PLEKHA4 PLEKHA6 PLEKHH3 PLPP4 PLS3 PLXDC1 PLXNA2 PLXNA4 PMEPA1 POC1A POU2F3 PPARA PPFIA1 PPIL6 PPM1H PPP1R18 PPP1R37 PPP1R7 PPP2R2B PPP2R5C PPP6R1 PRDM12 PRDM5 PREP PRKCA PRKDC PRKG1 PRKN PROCR PRODH PRR5L PSMD12 PTBP1 PTGIS PTK2 PTK2B PTPN18 PTPN5 PTPRE PTPRF PTPRU PVALB PWWP2B PXDC1 QTMAN RAB20 RAB35 RAB37 RAB3IL1 RAB40C RAC1 RALGDS RALGPS1 RAP1GAP RARA RASA3 RASSF3 RASSF5 RBBP7 RBFOX1 RBFOX2 RBFOX3 RBM10 RBM19 RBM20 RCSD1 RET RFX2 RGS3 RGS7 RGS9 RIOX2 RIPK4 RMND5A RNASEH2B RNF122 RNF123 RNF126 RNF157 RNF207 RNF220 ROBO1 ROPN1L RORA RPL38 RPN1 RPS6KA2 RRAGD RSAD1 RSPH14 RTCA RUNX1 RUNX3 RXRA SACM1L SAE1 SAG SALL1 SAP30BP SARDH SAYSD1 SCARA5 SCG5 SCML2 SCNN1B SCYL1 SDC2 SDCCAG8 SDHB SEC13 SEL1L3 SELENON SELPLG SEPTIN6 SEZ6 SFMBT2 SFXN5 SH3GL1 SH3GL2 SIX2 SIX3 SLC12A3 SLC12A5 SLC13A3 SLC13A4 SLC13A5 SLC16A10 SLC16A7 SLC17A6 SLC22A23 SLC24A1 SLC25A16 SLC26A11 SLC29A1 SLC37A2 SLC38A9 SLC39A11 SLC39A13 SLC4A2 SLC52A3 SLC6A2 SLC7A5 SLC8A1 SLC8A3 SLC9A1 SLIT3 SMAD3 SMAD7 SMARCB1 SMG6 SMOC1 SMTN SMYD3 SNCB SNX18 SNX33 SNX8 SORBS1 SORCS3 SP2 SPECC1L SPINK4 SPON1 SRC SRGAP2 SRPX SSBP3 ST3GAL1 ST8SIA2 STAC STAT3 STC2 STK40 STRA6 STS STX3 STX8 STXBP6 STYX SUFU SUN2 SYN1 SYNDIG1 SYNE3 SYNGR3 SYNGR4 SYNM SYNPR SYT1 SZRD1 TALDO1 TBC1D14 TBC1D16 TBC1D22A TBC1D24 TBC1D8 TBCD TBX4 TBX5 TBXAS1 TCF7L2 TCIRG1 TDRKH TECPR2 TENT4A TERT TEX29 TFAP2A TFAP4 TFDP1 TFEB TFEC TG TGIF1 THBS2 THBS4 TIE1 TIMP2 TLE3 TLX1 TMC6 TMCC2 TMCC3 TMEM143 TMEM163 TMEM240 TMEM248 TMOD1 TNFRSF10D TNFRSF19 TNFRSF1A TNIP2 TNR TNS1 TPD52L2 TPRA1 TRAF1 TRAF3IP3 TRAPPC12 TRAPPC9 TRIM33 TRIM47 TRIM9 TRPV3 TSNARE1 TSPAN11 TSPAN18 TSPAN32 TSPEAR TTC23 TTYH1 TTYH2 TWIST2 TYR UBAC1 UBASH3B UBE2V2 UBE3C UBE4B UBL4A UBR4 UCN3 UHRF1 UNK UPB1 USP42 UST UXT VAC14 VAMP2 VAT1L VGLL4 VILL VIPR1 VPS13D VPS37C VSTM2A VSTM2L VSTM5 VWF WASHC1 WDFY4 WDR1 WDR13 WFDC2 WNT2B WNT5A WNT7A WWOX XPO4 YPEL2 YWHAG ZBTB16 ZC3H7B ZCCHC17 ZFHX4 ZMAT4 ZMAT5 ZNF385A ZNF395 ZNF423 ZNF438 ZNF746 ZNF75A ZNF75D

Column: 12864_2017_3796_MOESM2_ESM.xlsx-Sheet1-promoter
Caption: performed using the DAVID (the Database for Annotation, Visualization, and Integrated Discovery) 6.8 platform [**2**]  Hyper-methylated genes in 16-month cultures. Table S1. Hyper-methylated promoter regions. Table S2. Hyper-methylated exon regions. Table S3. Hyper-methylated intron regions. (XLSX 129 kb)
Genes (258): ABCC8 ACAP1 ACE ACOT12 ACTR3 ADCY4 ADCY5 ADCY6 AFG3L2 ALDH3B1 APLN ARF5 ARMC6 ASPG ATP1B1 ATP5ME AXIN2 B3GALT4 B3GNT2 B3GNT3 BARHL1 C1QC CA10 CA4 CACNA1G CACNG6 CASC3 CASK CBLN1 CCDC167 CCDC77 CCDC85C CD300A CD99L2 CDC16 CDC42SE2 CDH3 CDK3 CDKL3 CERS6 CHFR CHST7 CHSY3 CLDN7 CMYA5 CPT1B CRCP CREBBP CRIP1 CRYBA2 CSE1L CST6 CT47B1 CTF1 CTPS1 DBN1 DDR1 DRD5 DUSP9 ECE1 ELFN1 ESRP2 EVA1C FAIM FBLN1 FBXO39 FECH FEZ2 FGFRL1 FMR1 FOSB FOXH1 FOXN1 FRS3 FRZB FUT7 FXYD7 FZD10 G0S2 GABRQ GAL GATA2 GDF10 GFI1 GK GLRX2 GNL3L GPBAR1 GPC4 GPI GPR12 GPR173 GPT GTF2F2 HBS1L HIC2 HLTF HMGB3 HOOK1 HRK HS6ST2 HSPA4 HTRA1 ICAM1 IGFLR1 IGSF11 IMPACT IRF4 JAKMIP1 KATNA1 KCNC4 KCNE5 KCNF1 KCNJ9 KCTD7 KHDRBS1 KRTCAP3 LANCL3 LBX1 LBX2 LCK LEPROTL1 LFNG LIG1 LIMD2 LPCAT3 LRRC24 MAOA MAPK12 MB21D2 MDN1 MELK MFAP4 MID1IP1 MLXIPL MOGAT1 MPL MPZL2 MRPL2 NAT14 NCAM1 NDRG4 NHS NKRF NKX3-2 NRK NTSR1 OLFM1 OPCML OSM OSR2 OTOS OTUD5 OTUD7B PABPC5 PARD6A PCBP4 PCNP PDCD4 PDE4A PDE4C PDK3 PDZRN4 PGP PHF6 PIGH PNPLA4 POFUT3 POU5F1 PPP1R27 PRAF2 PRDM14 PRM1 PSTPIP2 PTPRF PYROXD2 RAB3A RAPGEF3 RASGRP1 RBBP7 RBL2 RBMXL2 RGL3 RIBC2 RINL RNF128 RUNX1 RUNX1T1 S100A2 SAMHD1 SCML2 SELENOW SENP3 SEPTIN5 SERPINB6 SERPIND1 SERPINE1 SGSM1 SH2D1A SHCBP1L SHE SLC35D3 SLC5A7 SLC8B1 SMOC1 SMPD4 SNAI3 SNX12 SORBS1 SRGAP3 SSBP3 STK26 STOX1 SUB1 SURF4 SWAP70 TASOR TBC1D8 TCF20 TCF21 TEX29 TIMP4 TLX2 TLX3 TMC4 TMEM11 TMEM164 TMEM176B TMEM187 TMEM255A TNFRSF19 TNKS TNNT2 TOB1 TPM2 TRPC3 TSN TSPYL5 TUBA4A TXNDC9 UBA3 UBA6 UBL4A UCHL1 UPK3BL1 VMA21 VSTM2L WDR44 WDR91 XPNPEP1 YPEL4 ZBTB33 ZBTB9 ZNF296 ZNF502 ZNF511 ZNF75D ZNHIT3

Column: 12864_2017_3796_MOESM2_ESM.xlsx-Sheet2-exon
Genes (266): ABCD1 ACAN ACAP1 ACOT12 ACTR3 ADCY5 ADGRB1 AFAP1L1 AFG3L2 ALKBH3 AMN AP2A2 AP2B1 ARHGAP4 ARHGAP6 ARMC6 ASL ASNS ATP4A ATP8B1 AXIN2 B3GALT4 B3GNT3 BEND3 BMP8A C1QC CA10 CACNA1A CACNG6 CCAR2 CCDC85C CD101 CD300A CDC16 CDH6 CDK16 CFAP184 CFAP45 CGN CHRM1 CHRNA2 CHST7 CHSY3 CLSTN2 CMC4 CMTM3 CMYA5 COL5A3 COLEC12 CORO6 CRB1 CSNK1E CSNK1G2 CSPG4 CT47B1 CXXC5 CYB561 CYP11A1 DBN1 DDAH2 DDX5 DGAT1 DGKQ DHX38 DLG5 DLL3 DNM1 DNMT3A DRD5 DXO EBF1 EHBP1L1 ELOA EPHA10 EVPL FAM167B FBLN1 FBXO2 FBXO39 FCGRT FLNA FLNB FLT1 FOXA1 FRZB FUT7 FXYD7 FZD10 GABBR1 GATA5 GATD1 GDF7 GFI1 GH1 GIGYF1 GIPC1 GJC3 GPANK1 GSTO2 GTF2F2 GTF3C1 HIRIP3 HS6ST2 IGF2R IGFLR1 IGSF11 IGSF9 IKZF1 IRAG1 ITGB5 KAT5 KCNAB2 KCNC4 KCNE5 KCNF1 KCNJ16 KCNMA1 KCTD7 KDELR1 KIF24 KLHL17 KLK5 KRT17 KRT75 LAMB2 LAMTOR4 LANCL3 LPCAT3 LRP4 LRRC3B LTBP3 LZTR1 LZTS3 MACO1 MAGED4B MAPK11 MAPK8IP1 MAST1 MBTPS1 MGLL MID1IP1 MOCOS MOCS1 MPL MPZL2 MROH7 MYH9 MYO1A MZF1 NAB2 NCAM1 NCAPH2 NHS NLRP5 NOS2 NPAS1 NR2F1 NRK NRTN NSL1 OBSL1 ODAD3 OPLAH OSR2 PAK4 PAQR6 PATZ1 PCBD1 PCDH17 PCDH20 PCDH8 PDK3 PDZRN4 PEAR1 PI4KA PIGR PLAT PLEKHM2 PLXNB2 PODN PRLHR PRMT8 PTPN5 PUF60 RAB35 RAPGEF3 RASIP1 RBL2 RBMXL2 RFT1 RGL3 RIBC2 RNF128 RNF207 RXRA SAMHD1 SCML2 SCRN2 SELENOW SENP3 SEPTIN5 SH2D1A SHCBP1L SHPK SIDT2 SIK2 SLC16A3 SLC25A42 SLC5A7 SNX12 SOX5 SPTBN4 SRM SS18 SSBP4 STAB1 STARD3 STK26 STUB1 SVOP SYNGAP1 SYNPO2 SYT12 TAP1 TBC1D1 TBC1D10C TBX6 TCF20 TCF21 TEAD2 TEPSIN TFCP2L1 TIMP4 TMC4 TMEM125 TMPRSS4 TNFRSF1A TNKS TPM2 TREH TRIM44 TRPC3 TSKS TSPYL4 TSPYL5 TST TTLL2 UBA6 UBE2L6 UBL4A UCHL1 ULK1 VIL1 VPS18 VPS37D XIRP1 XXYLT1 YPEL4 ZAP70 ZBTB9 ZDHHC19 ZNF296 ZNF511 ZNF628 ZNF668 ZNF777

Column: 12864_2017_3796_MOESM2_ESM.xlsx-Sheet3-intron
Genes (594): ABCC1 ABCC8 ABCF2 ABCG1 ABHD16A ABO ACOT7 ACOX2 ADAM12 ADAMTS3 ADAP1 ADCK1 ADCY4 ADGB ADGRG1 ADRA1A AFAP1 AK8 AKT1 ANKH ANO1 ANP32B AOAH AQP1 ARF5 ARHGAP10 ARHGAP24 ARHGAP36 ARHGEF10L ARHGEF6 ARID3A ARRDC3 ASAP1 ASB4 ASPG ATF6B ATP2A2 ATP2B2 ATP8A2 ATP8B1 AXIN2 B3GNT3 BAIAP2 BANP BAZ2B BCAS4 BCKDHB BCL2 BPHL BRD3 BSX C4A CA6 CABP5 CACNA1A CACNA1B CACNA1D CACNA1E CALML4 CALN1 CAMK2B CAMSAP1 CAPZB CARD11 CASC3 CASK CCDC124 CCDC167 CCDC77 CCDC85C CCDC92 CCL25 CD300LB CD5 CD99L2 CDC42SE2 CDH13 CDH15 CDH3 CDK2AP1 CDON CELF4 CERS6 CFH CHD6 CHRNA2 CHSY3 CLCN3 CLDN7 CLIC5 CLPTM1 CMTM4 COL13A1 COL18A1 COL26A1 COL4A1 COLQ CORO6 CORO7 CPLX1 CPQ CPT1B CRIM1 CRIP1 CSE1L CSGALNACT1 CSNK1E CSNK1G3 CSPG5 CSRNP1 CTNNA1 CTPS1 CUBN CUX2 CYB561 DCLK1 DCLRE1C DCUN1D4 DGCR8 DGKD DGKQ DGKZ DIAPH3 DKK2 DKK3 DLG4 DNAH2 DNAH9 DOCK10 DOCK9 DOK5 DPF1 DPP6 DTNBP1 DYNC1H1 EBF2 ECI1 ECSCR EEFSEC EEIG1 EFHC1 EIF3B ELAPOR2 EMILIN2 ENKD1 ENPP3 ENTPD2 EPHB2 EPS8L1 ERBIN ERICH5 ESPNL ESRP2 EXOC3L4 FAM13C FAM3A FANCA FARS2 FBLN1 FBLN5 FBXL20 FERMT3 FES FEZ1 FEZ2 FGFR1 FGFR2 FGFRL1 FHIP2A FILIP1 FMR1 FOCAD FOSL1 FOXH1 FOXO3 FOXP1 FRMD5 FXYD7 FYN GABRA3 GABRQ GAL GALNT18 GALNT9 GATA2 GATA5 GDPD5 GFI1 GFRA1 GFRA3 GK GMDS GNAO1 GNAS GNB1 GNPTG GON4L GPBAR1 GPC4 GPI GPM6A GPR12 GPRC5C GRIK3 GRK5 GRPR GRTP1 GSG1L GTF2IRD1 GTPBP10 GTSE1 HID1 HMGB3 HOMER2 HRK HS6ST1 HS6ST2 HSPA4 HSPB8 IFT54 IGF2R IGLON5 IKBKB IMPA2 ING2 INTS10 IQCC IQSEC1 IRF4 ITGA9 ITIH5 ITPK1 ITPR2 ITPR3 IYD JAKMIP1 KATNBL1 KCNJ12 KCNQ1 KCTD1 KCTD10 KIAA2012 KIF5C KIRREL3 KLC1 KLHL22 KLHL29 KRTCAP2 KRTCAP3 LAD1 LAPTM5 LBX1 LBX2 LCP2 LDLRAD3 LEPROTL1 LHFPL3 LHPP LHX9 LMCD1 LMOD1 LPIN3 LRFN2 LRGUK LRP4 LRRC24 LRRC28 LRRC3B LRRC8A LRRFIP1 LSM6 LSP1 LTBP2 LY6E MACROD1 MACROD2 MACROH2A1 MAGI3 MAP2K3 MAP2K6 MAP3K6 MAP4K2 MAPK12 MARCHF4 MCC MCMBP MCPH1 MDFI MED12L MEIS2 MELK MET MICALL2 MIGA2 MINDY4 MLXIP MLXIPL MMP15 MMP16 MOGAT1 MOSPD2 MPP7 MROH7 MRPL23 MRPS11 MSI2 MSN MTSS1 MXRA8 MYO10 MYRFL NADK2 NAV3 NCAM1 NDRG3 NECTIN1 NFIC NFKB1 NHLH2 NHS NKD1 NKPD1 NKX2-5 NKX3-2 NLGN1 NOL10 NPL NPR1 NR3C2 NR5A2 NRAP NRP2 NRXN2 NSG1 NTF3 NTSR1 NUDT14 NUDT8 NXF3 NXN NXPH1 OLFM2 OLFML2B OPCML OSMR OSR2 OTP OTUD7B OTX1 OXNAD1 PAK4 PAMR1 PARD6G PARN PARVB PATZ1 PAX6 PBX4 PC PCBP3 PCBP4 PCDHA13 PCGF3 PCNP PCP4L1 PDE4A PDE4C PDE5A PDLIM5 PEBP4 PEX14 PFKP PGAP4 PHEX PHF11 PHF6 PHYHD1 PIK3CG PITPNM2 PJA2 PKNOX2 PKP1 PLCB1 PLCL2 PLPP4 PLPPR1 PLXNA4 PLXNC1 PNPLA6 POC1A POLR1A POMGNT2 POU5F1 PPARD PPP1R27 PPP1R37 PPP6R1 PREX2 PRICKLE3 PRKAR1B PRKCA PRKCB PRKCG PRKG1 PRKN PRODH PROSER2 PRP4K PRR5 PSTPIP2 PTGER3 PTGIS PTK2 PTK2B PTK7 PTPRE PTPRF PTPRG PTPRK PXK PYROXD2 RAB20 RAB37 RAB3A RAB6B RAB9A RAD51B RADIL RALGDS RALGPS1 RAP1GAP RAPGEF1 RASSF3 RASSF5 RBBP7 RBFOX1 RBFOX3 RBM19 RBM20 RCC2 RFX2 RGL1 RGL3 RGS7 RILPL1 RNF122 RNF220 RP2 RPH3AL RPL18A RPL19 RTTN RUNX1 RUVBL1 S1PR2 SAMD12 SAMM50 SARDH SCD5 SDC1 SEMA4D SERGEF SERPINA11 SERPINB1 SERPINE1 SF3A1 SGMS1 SGSM1 SHB SIRT2 SLA2 SLC13A5 SLC14A2 SLC22A23 SLC29A3 SLC35F3 SLC38A8 SLC39A11 SLC43A1 SLC43A2 SLC5A10 SLC66A1 SLC6A6 SLC9A9 SLCO4A1 SLIT3 SLX4IP SLX9 SMAD6 SMC4 SMOC2 SMYD2 SMYD3 SND1 SNN SORCS3 SOX5 SP2 SP7 SPAG17 SPINK4 SPTBN1 SRBD1 SRGAP3 SSBP3 SSRP1 ST3GAL3 STAB1 STARD13 STK4 STON2 STOX1 STX8 SUFU SURF4 SYBU SYNDIG1 SYNM SYNPR TAF1C TAFA5 TARS3 TBC1D24 TBC1D5 TBC1D9B TBCD TCF20 TFAP2A TG TGFB1I1 TH THAP4 THOC5 TLE3 TLX1 TLX3 TMEM176A TMEM255A TMEM98 TMPRSS2 TNFRSF10D TNIP2 TNNT2 TOM1 TPRA1 TRAP1 TRAPPC9 TRIOBP TRMT9B TRPV6 TRRAP TSNARE1 TSPAN5 TUBA4A TWIST2 UBA3 UBAC2 UBASH3B UBE2E1 UPK2 URB1 USH1G UST VAC14 VAMP2 VAV1 VAX2 VGLL4 VIL1 VIPR2 VMA21 VWF WDR20 WDR91 WNT5A WWOX WWTR1 XPNPEP1 XPO4 XPR1 YPEL4 ZAP70 ZBTB16 ZBTB33 ZBTB46 ZCCHC14 ZDHHC14 ZIC3 ZMAT4 ZNF395 ZNF423 ZNF572 ZNF75D ZZEF1

Column: 12864_2017_Article_3796.nxml--Term
Caption: The rationale for choosing the analyzed genes was that there was a greater than 2**5**  Summary of selected innate response genes hyper-methylated in young culturesFESNFATc1PIK3R1RORATNFSF13TCF7
Genes (8): HMX1 MZF1 PAX5 REST SP1 SREBF1 ZBTB6 ZIC3

Column: 12864_2017_Article_3796.nxml--Gene_name
Caption: The rationale for choosing the analyzed genes was that there was a greater than 2**5**  Summary of selected innate response genes hyper-methylated in young culturesFESNFATc1PIK3R1RORATNFSF13TCF7
Genes (5): FES PIK3R1 RORA TCF7 TNFSF13
